Paper: PMC13398688
Source: Rummagene, which extracts columns of genes from supplementary tables. Genes are given as human symbols even where the study used another organism, and not in the table's order.

Column: FEB4-9999-0-s001.docx-1-Protein; FEB4-16-1801-s001.docx-1-Protein
Genes (10): HSPA9 BAX RB1 IL6 MTOR TP53 BCL2L2 BCL2 EIF2AK3 RELA
